Paper: PMC9605692
Gene lists read by software from the paper's tables and supplementary files (Rummagene). Names were converted to human gene symbols, whatever the organism studied; row order is not kept.

Column: elife-78345-supp6.xlsx-Chick-specific-Gene
Caption: Species-specific Paralogs.The list of additional paralog genes which are species-specific
Genes (5): SUB1, TNFRSF9, MGARP, PXDC1, SELENOW
